Gene lists read by software from the paper's tables and supplementary files (Rummagene). Names were converted to human gene symbols, whatever the organism studied; row order is not kept.

Genes (81): ACTB, C5AR1, CASP1, CASP8, CAT, CCL2, CCL20, CCL5, CCR1, CD14, CD209, CX3CR1, CXCL1, CXCL10, CXCL2, CXCL3, CXCL5, CXCL8, CXCR1, CXCR2, CXCR3, CYP24A1, CYP27A1, CYP27B1, CYP2R1, EIF2AK2, ELANE, GAPDH, HIF1A, IFITM3, IFNAR1, IFNB1, IFNG, IL10, IL12A, IL12B, IL13, IL15, IL17A, IL17C, IL17F, IL1A, IL1B, IL1R1, IL1RN, IL23A, IL26, IL33, IL4, IL5, IL6, IL6R, IRF3, IRF7, ITGAM, MIF, MMP2, MMP9, MT-CO2, MX1, NCF1, NLRP3, NOD1, NOD2, NOS2, PPIA, RXRA, S100A12, S100A7, S100A8, S100A9, STAT1, TGFB1, TLR1, TLR2, TLR3, TLR4, TLR5, TLR6, TNF, VDR
Column: 41598_2023_37427_MOESM2_ESM.xlsx-Table_1-Table_1_List_of_primers_used_for_gene_expression_analysis_with_the_Fluidigm_system
Caption: uL of trizol. Chloroform was added, the tubes were shaken vigorously and then centrifuged **1**  Supplementary Table 1

Paper: PMC10322979
